Paper: PMC3599600
Gene lists read by software from the paper's tables and supplementary files (Rummagene). Names were converted to human gene symbols, whatever the organism studied; row order is not kept.

Column: 1471-2148-13-60.nxml--A; 1471-2148-13-60.nxml--Unnamed_0
Caption: where the comparison with other two softwares is also present: NetPhos [37] and Phosphosite [**6**]  Human kinases which are predicted to phosphorylate specific residues in human sirtuinsBTKCDK1CDK2CDK4CDK5CDK6CDK7DYRK1EGFRJAK1LCKMAPK3MAPK8MAPK9MAPK10MAPK11MAPK12PAK1PAK2PKD1(PRKD1)PLK1PRKCAZAP70
Genes (7): SIRT1 SIRT2 SIRT3 SIRT4 SIRT5 SIRT6 SIRT7

Column: 1471-2148-13-60.nxml--Kinase
Genes (22): BTK CDK1 CDK2 CDK4 CDK5 CDK6 CDK7 DYRK1A EGFR JAK1 LCK MAPK10 MAPK11 MAPK12 MAPK3 MAPK8 MAPK9 PAK1 PAK2 PLK1 PRKCA ZAP70
